Paper: PMC12559775
Source: Rummagene, which extracts columns of genes from supplementary tables. Genes are given as human symbols even where the study used another organism, and not in the table's order.

Column: OBY-33-2112-s002.xlsx-Table_S3-Unnamed_2; OBY-33-2112-s002.xlsx-Table_S3-Unnamed_11; OBY-33-2112-s002.xlsx-Table_S3-Unnamed_20; OBY-33-2112-s002.xlsx-Table_S3-Unnamed_29; OBY-33-2112-s002.xlsx-Table_S3-Unnamed_38; and 1 more
Genes (986): SLMAP, NDUFC2, MAP4, SMYD1, PGK1, TKT, HRG, GYS1, LACTB, ENDOD1, EEF1A2, VIM, DLD, PHKG1, FAM162A, UBE2V2, ALDH6A1, FHOD1, ACO1, NDUFA9, HPX, NDUFS1, RPS4X, NME1-NME2, TAGLN2, STIP1, COQ9, G3BP1, IARS2, ACOT2, UBE2N, DMD, ACTR3, SRSF3, LAMB2, TIMM44, SOD1, CISD1, NUCLEOLIN, AKR1B1, NDUFA8, NIPSNAP3B, MYH4, PA2G4, DLST, UQCRC1, PSMC4, ANXA7, PFN1, SGCG, RPS15A, TACO1, RTN2, TF, FH, GPI, NDUFS3, ECI1, ALDH7A1, FKBP3, SERPINF2, H2BC14, ALDH3A2, CAT, MTX1, ECH1, COX5B, SUCLG2, ENOPH1, ALDH2, ORM2, COL1A1, PRPS1, RCN2, COX6B1, MYL1, YWHAH, PRDX1, DYSF, NDUFA11, RACK1, GAMT, RAN, TPI1, YBX3, DCN, CAVIN2, CCT4, COL15A1, PDHX, DCTN2, MT-CO1, ELOB, ALDH9A1, ETFDH, EEF1G, EIF4H, ANK1, VAPB, PPA1, SUCLG1, CZIB, S100A13, HSPA2, EIF3A, GPD1L, NDUFA6, COQ5, TNNT1, PCMT1, NDUFA3, RYR1, FLNC, PDLIM3, MYL12A, MYBPC2, PDHB, PPP3R1, SYNPO2, DNAJA3, MYH13, MYOM1, AGT, UCHL1, MCTS1, ACP1, CYB5R1, PAFAH1B2, H2AX, PSMA4, COL6A2, SH3BGRL, CRAT, CHCHD3, TUBA8, HADHA, CAND2, GSTP1, CRYAB, PHB1, TXLNB, ITIH1, C3, LRG1, GYG1, PPP1CB, HSP90AB1, LASP1, CRYZ, HBB, FTH1, SERPINF1, CAMK2A, TPM2, GOT1, RPL7, NDUFS2, TNNC2, KYAT1, CS, FHL1, PDIA6, UBC, TMEM43, TNNI2, ENO1, DNAJA2, FECH, CMPK1, LAMA4, MYH9, IDH1, PDXK, SAMM50, S100A1, OXCT1, ACTN3, NAP1L1, PPIB, BDH1, EPDR1, RPS26, CDH13, EDF1, MSN, LONP1, NID1, CUL5, NDUFA13, OTUB1, YWHAE, MYOM2, KPNA3, IDH2, RAB7A, CAV1, ADPRHL1, LDHA, NID2, ANXA6, CBR1, AKR7A2, UQCRC2, APOA2, TMEM205, HSPA9, IMPA1, DBT, HADH, RNH1, TNXB, LAP3, CSNK2A1, ATP2A1, NDUFB5, MLIP, TALDO1, FXR1, ATP5MG, PRKAR2A, COQ7, IMMT, IDH3B, MTHFD1, REEP5, AAMDC, NDUFV2, TGFBI, SLC25A11, PRELP, CLIC1, CAVIN1, CPT1B, COL6A3, UBR1, HSPG2, GRHPR, VCP, COQ10A, NEB, COXFA4, NDUFS5, AOC3, KLHL41, ATP5F1A, SERPINC1, NDUFV1, LMCD1, PON1, CALM3, DNMBP, ARHGDIA, ATP1B1, METAP2, RPS3A, PRDX6, MYL11, GDI2, MGST3, SLC25A4, PEBP1, PPP1R1A, CACNA1S, COPS4, ALDH4A1, VAPA, TLN2, GSTT1, KIF5B, ARF1, FBP2, PRKAB2, RTN4, DPYSL3, MB, TTR, TNNI1, FAH, GLOD4, RPL4, GPD2, ASPN, SEPTIN2, APOH, SYNE2, COL14A1, CCT8, HBA1, HSPE1, ACADM, A1BG, MYBPH, APOA1, PRDX5, CKB, ALDH5A1, OGN, H1-0, CD36, ACTN4, RAD23A, HSPB6, STBD1, MDH2, LRRC20, RDX, CSTB, ACO2, HIBADH, MPST, ATP5PO, SAR1B, H3-3B, PRKAR1A, CCT3, NDUFB11, TPM3, UQCRFS1, NAXE, APOB, ALDH1L1, ATP5MK, HNRNPU, ATP1A2, ATP5ME, LGALS1, NPEPPS, GPD1, SDHA, TUBA1B, GSTK1, CANX, ANXA4, LGALS3, LAMA2, APOC3, SPTA1, IQGAP1, NQO2, HNRNPA3, RAD23B, ATP5MF-PTCD1, CYC1, GPT, TPM4, RPS7, GSPT2, STOM, CAMK2D, MAPRE1, PNPO, TBCA, SYNM, CFL1, TPD52L2, MYH7, LMNB2, ACADS, PSMB2, DIABLO, AHNAK, TUFM, EHD1, CA1, GLO1, C1QBP, SYNCRIP, NDUFA10, PIN1, ECI2, LYPLA1, SGCD, SSBP1, A2M, CAPZA2, OXSR1, ACSL1, CA2, TNS1, LRRC47, COPS2, PRKCSH, ACY1, SCO1, GATD3, PPFIA3, FGB, PPP2R2A, CYB5R3, MTX2, MYLK2, ADSS1, GLUD2, MAPRE2, PSMA5, FARSB, NDUFB1, AHSG, P4HB, KPNB1, PPP3CB, PSMD7, HMGB1, ALB, PRXL2A, RPS25, PFN2, RTRAF, GANAB, ESD, MUSTN1, CALD1, TOM1, KRT10, ACOT9, SERPINA1, PERM1, EPHX1, HAGH, AK1, MAP2K6, S100A4, CPT2, PSMD1, RPL11, NES, COX4I1, ACSF2, TNNT3, CFH, PPP1R2, CMYA5, DPYSL2, PSMC3, UCHL3, ACOT13, RPLP2, CAPZB, FABP4, ACSL3, CCT6A, SLC4A1, CAMK2B, PREP, SRL, PSMA1, ATP5IF1, PFKM, PLIN2, PFDN5, TRIM54, NDUFB10, ANXA5, LRPPRC, PGM1, DYNLL2, TRDN, CHMP4B, AK3, ACTN2, RPL15, MDH1, PARVA, MPI, AHCY, UQCRB, AK2, H2AC4, ATP5F1C, PSMA7, PPP1R3A, TST, APCS, S100A9, PGD, PSMD2, CTSD, CALU, CAPNS1, SLC25A3, BGN, DES, DDX1, SRI, TPPP3, SERPINB6, NDRG2, UQCRQ, SDHB, GSN, GPX1, BCL2L13, HSPB2, BIN1, PSMA2, TXNL1, TMEM38A, PTGR2, NIPSNAP2, SYNJ2BP, MT-CO2, H1-2, PGRMC2, QDPR, CES2, CFL2, BKGD, IDH3A, PCBP1, ACAT1, PPP2CA, FABP5, ATP5PD, UGP2, SLC25A12, VDAC3, RPS3, TUBB, GSTZ1, MT-CO3, WARS1, LMNA, SUCLA2, TMEM143, UQCR10, ENO3, TMOD4, ILK, COL6A1, DUSP3, PRDX2, PHKA1, SPR, NDUFA12, PDAP1, HSPB8, PRKAA2, FTL, S100A10, JPH1, ALAD, HIBCH, ATP5F1B, DHRS7C, NOL3, PDCD5, KARS1, PGAM2, RAB11A, ADHFE1, EEF2, CLTC, ACADVL, SNTB1, HDGF, UQCRH, COX6A2, NDUFV3, PSMD11, OGDH, NT5C3A, COL3A1, EIF1, CAP2, PHB2, RTCB, H4C1, DNPEP, FERMT2, AFG3L2, FGG, KNG1, LRPAP1, DCXR, KRT2, SYNPO, DDB1, PTGES2, HSPA1B, BAG3, VBP1, PDLIM5, LAMC1, EIF5A, RPS10-NUDT3, TMOD1, PPP2R1A, GBE1, MYH2, FLNA, VDAC1, PGAM1, HBG1, OLA1, RAB10, MYOT, TMX4, PDLIM1, BLVRA, LUM, CCT7, NDUFA2, YWHAQ, XRCC5, ADIRF, CAB39, HNRNPC, S100A8, JSRP1, GOT2, RPL27A, CCT5, CSRP1, NDUFA7, RPS8, MYL2, XIRP2, GSTO1, PAFAH1B1, CA3, ANXA1, ADH5, TUBB4B, PRKACA, STOML2, PSMB1, MYL6, BSG, GCSH, SNX3, COQ6, CAPN1, NDUFS7, AGL, FGA, FIS1, TTN, VCL, ENO2, SERPING1, KRT1, SPTB, ADSL, MYO18A, CDC37, NSFL1C, VDAC2, GSTM2, COMT, PCYOX1, KLHL40, EEF1B2, CACNG1, STIM1, L2HGDH, HSPA8, CLIC5, MYLK, NPLOC4, LMOD3, GAPDH, IPO5, APOE, RPN1, ANXA11, PSMC2, ACTG1, ITIH4, CYCS, NACA, MYH15, YWHAB, PDIA3, FHL3, HSP90B1, DSTN, COX6C, PBXIP1, CACNB1, HNRNPH3, AKR1C1, EIF4G1, CPPED1, USP5, NNT, PABPC4, ERLIN2, SMTNL1, NUTF2, BCAP31, MAP2K1, OBSCN, APOO, DBI, PDCD6IP, PHPT1, SOD2, CP, SYNPO2L, SFPQ, ESYT1, PKM, AMPD1, MAOB, EIF2S1, NDUFS4, PARK7, PSMD13, PTPA, RAB2A, LMAN1, ITIH2, SAR1A, RPS19, SNCA, HP, KGD4, SPTBN1, ITGB1, PLIN3, PSMB6, FN1, PRR33, LDB3, ACTC1, ACTA1, MYH16, ADH1B, GLRX, CNN1, EPRS1, APEH, MYH6, HNRNPK, DHRS7, MYH11, ATP5PF, RPS2, HINT2, TPSAB1, NDUFB8, UBA1, BANF1, DDT, ASS1, SYPL2, RPS14, DDX3X, SH3BGR, NT5C1A, ALDH1A1, NAP1L4, ECHS1, MT-ND1, MYL3, ALDOA, HSPB1, HSPB7, PGM5, HSPD1, HNRNPD, PROB1, ACTBL2, TRIP10, USO1, PGK2, HNRNPA2B1, MYL6B, RPL22, LDHB, PSMA6, C4B, BPGM, IMPA2, MICOS10, SGCB, NDUFA5, MTCH2, HK1, NDUFB3, RPS9, TPM1, DYNC1H1, WDR1, RPL17, YWHAZ, NRAP, ACYP2, IGLL5, UNC45B, TWF2, ORM1, USP14, SPTAN1, GFOD1, RPL14, GC, OPA1, MYH1, RPS18, SNTA1, RPS20, RPL7A, HINT1, CLU, TUBA4A, TAGLN, TXN, RPLP0, MTPN, ANKRD2, GRB2, RPS28, COX7C, HSDL2, NDUFS8, SBDS, PSMA3, GSTM1, CASQ2, CMBL, HADHB, PSMC6, CORO6, HSP90AA1, RAP1B, MYPN, MACROD1, ANXA2, IST1, FKBP1A, JPH2, SELENBP1, SGCA, RPL6, CCT2, HSPA5, PLIN4, CAMK2G, DTNA, NDUFAB1, DYNC1LI1, COX5A, RPL13, HHATL, CKM, HSPA4, ATP5F1D, CAPN3, COQ8A, PCBD2, APOA4, SLC25A20, SORBS1, ACTN1, CKMT2, MYBPC1, SLC16A1, XIRP1, MAPT, PHKB, EHD2, NAPA, KRT9, PITRM1, PRDX3, NPM1, DGLUCY, PSME1, AIFM1, HNRNPA1, RPS6KA3, BCAT2, PTGES3, NDUFB6, AZGP1, NDUFB7, HRC, LANCL1, MYOM3, ALDOC, PDLIM7, RPSA, CSRP3, BZW2, PADI2, ETFA, ALDH1B1, DNAJA4, PPP1R7, ST13, CALR, CYRIB, PACSIN3, MYL9, B2M, CRIP2, PPIA, EIF4A2, UBE2V1, ANP32A, ME1, MYOZ1, IAH1, CACNA2D1, PSMB4, ETFB, CUTA, CAPN2, ISOC2, NDUFB9, NSF, ACAA2, CLIP1, RPS12, MT-ND4, ECHDC3, PLEC, HBD, S100A6, MYO1C, ATP5PB, PDHA1, EEF1D, TRIM72, NDUFB4, TNNC1, MYOZ2, RPL10A, GGCT, SMTNL2, CASQ1, S100A11, GNB2, PGP, IVD, APOBEC2, HSD17B10, GLRX5, YWHAG, DLAT, SMPX, DNM1L, MYH8, PSMB5, TRAP1, RPL23A, PLS3, TPT1, ATP2A2, PYGM, GSTM3, GDI1, DAG1, NEXN, APOOL, BLVRB, CUL4A, COX7A2, MYOZ3, TECR, ARL6IP5, STRAP, XRCC6, HEBP2, IDI2, UBE2L3, ACTR1A, MIF, RAB1A, NDUFS6, MYH3, SERPINB1, ABHD14B, ATIC, CAVIN4, SERPINA3, DDAH1, PPA2, TLN1, FABP3, TCAP, CAVIN3, DECR1, LTA4H, RPS13
